Paper: PMC4565161
Source: Rummagene, which extracts columns of genes from supplementary tables. Genes are given as human symbols even where the study used another organism, and not in the table's order.

Column: v1.xml-Table_1-Unnamed_0
Genes (9): ANG, C9orf72, FIG4, FUS, OPTN, SOD1, TARDBP, UBQLN2, VAPB
